Paper: PMC9597712
Source: Rummagene, which extracts columns of genes from supplementary tables. Genes are given as human symbols even where the study used another organism, and not in the table's order.

Column: animals-12-02737.nxml--Mammals
Caption: gonads has been recorded in other species including fish. A summary is supported in **Table 2**  Melanocortin receptor expression in different organ/tissues of several specieReceptorMC1RMC2RMC3RMC4RMC5R
Genes (5): MC1R, MC2R, MC3R, MC4R, MC5R
